Source: Rummagene, which extracts columns of genes from supplementary tables. Genes are given as human symbols even where the study used another organism, and not in the table's order.

Genes (53): AZGP1, JAG1, CD163, MRC2, CXCL10, CCR5, GPNMB, SLC27A4, PLIN1, HSPD1, LGR4, CDH13, IL27RA, FABP4, IGSF8, CD9, TNFSF10, SLC27A5, CTNNB1, PTPRC, NCAM1, ADAMTS13, CCL2, SLC27A2, FZD4, IL13RA1, TLR4, LAMP2, CD81, TM6SF2, TGFBR2, SLC27A1, CXCL16, CD109, CCN4, TLR2, CD38, COX4I1, CD209, SELP, HSPA9, CD14, ACKR3, CD151, CXCR4, ICAM2, CD63, CCR6, LRP6, DDR2, JAG2, JAM2, TREM2
Column: JEX2-5-e70183-s001.docx-0-Antibody

Genes (9): IL13RA1, SLC27A5, TREM2, ICAM2, IL27RA, CD9, LGR4, TM6SF2, CD81
Column: JEX2-5-e70183-s001.docx-1-Antibody

Genes (61): PTPRC, IL13RA1, HSPD1, GPNMB, CD276, CTNNB1, CXCL10, SLC27A1, JAG2, ADAMTS13, CCR5, AZGP1, CD151, FZD4, TLR4, JAG1, JAM2, CD14, CCL2, ACKR3, SELP, CD38, NCAM1, FABP4, MRC2, TNFSF10, TGFBR2, DDR2, IGSF8, LRP6, HSPA9, ICAM1, SLC27A2, TREM2, SLC27A5, CD9, PECAM1, LAMP1, F3, CCN4, SLC27A4, IL27RA, CD63, CD163, TLR2, PLIN1, CD109, LAMP2, L1CAM, ASGR1, CXCR4, COX4I1, ICAM2, CD81, CXCL16, TM6SF2, CCR6, LGR4, CD209, CDH13, AGTR1
Column: JEX2-5-e70183-s001.docx-11-Marker

Genes (10): CD36, SLC27A5, TREM2, CD9, CD81, TM6SF2, IL27RA, IL13RA1, LGR4, ICAM2
Column: JEX2-5-e70183-s001.docx-12-Marker

Paper: PMC13531223
